Paper: PMC5591298
Gene lists read by software from the paper's tables and supplementary files (Rummagene). Names were converted to human gene symbols, whatever the organism studied; row order is not kept.

Column: 41598_2017_Article_11389.nxml--Upregulated
Caption: gene expression profiles of the paired primary SMZL cells derived from the chronic (designated PB-**1**)  Top 30 genes of 1161 upregulated and 1112 downregulated genes in PB-22 cells identified as >2.54-fold (Z-score: >2 or <−2) compared with PB-15 cellsGene symbol1EPHA4MAPTGLYCTKRBP7ADAMTS9MS4A1NRN1LRGS4TSPAN15SOX5TNFRSF8MS4A7RAB31DENRDHRS4NOMO1MEF2CSORL1MACROD2EPDR1SDK1TFECHEATR1MYOM1OSBPL10DDX60LPTPRUARHGAP18KLF2PLEKHA2
Genes (28): ACACB BTNL9 CCDC171 CDCP1 CHI3L2 CLDN11 CRYM DMXL1 FETUB FGFRL1 GLRA3 HBD HMBOX1 LHFPL2 LIFR MYBPC2 NEBL NPAS4 NXT1 PLN RGS7 SPAG1 SYT17 TLR5 TTC3 TTC39B ZNF407 ZNF90

Column: 41598_2017_Article_11389.nxml--Downregulated
Genes (26): ADAMTS9 ARHGAP18 DDX60L DENR DHRS4 EPDR1 GLYCTK HEATR1 MACROD2 MAPT MEF2C MYOM1 NOMO1 NRN1L OSBPL10 PLEKHA2 PTPRU RAB31 RBP7 RGS4 SDK1 SORL1 SOX5 TFEC TNFRSF8 TSPAN15
